Source: Rummagene, which extracts columns of genes from supplementary tables. Genes are given as human symbols even where the study used another organism, and not in the table's order.

Genes (10): ACP5, MMP9, MEPE, SOST, FGF1, SPP1, DMP1, FGF23, PHEX, SFRP4
Column: main.nxml--Name
Caption: genes in the parotid gland tumor compared to those in the adjacent normal tissue. **Table 2**  Representative upregulated genes in an FGF23-producing tumor in the parotid glandControlDMP1FGF1FGF23MEPESOSTSFRP4KlothoSPP1ACP5PHEXMMP9

Paper: PMC6321977
